Paper: PMC4923605
Gene lists read by software from the paper's tables and supplementary files (Rummagene). Names were converted to human gene symbols, whatever the organism studied; row order is not kept.

Column: MI2016-6012715.nxml--Chemokine_receptor
Caption: lupus-prone mouse models and SLE patients, which have been summarized in Tables 1 and **2**  Chemokine receptors and chemokines likely to mediate cell infiltration into the kidney in human LNCXCL13CXCL12CXCL10CCL3, 5CCL3, 4, 5CCL2CX3CL1
Genes (7): CCR1, CCR2, CCR5, CX3CR1, CXCR3, CXCR4, CXCR5

Column: MI2016-6012715.nxml--Chemokine_s
Genes (5): CCL2, CX3CL1, CXCL10, CXCL12, CXCL13
